Paper: PMC9958995
Source: Rummagene, which extracts columns of genes from supplementary tables. Genes are given as human symbols even where the study used another organism, and not in the table's order.

Column: pharmaceutics-15-00399.nxml--Formulation
Caption: drug content increased linearly upon increasing the weight ratio of all carriers except Soluplus® (**Table 5**)  Solubility, percentage drug content, and percentage yield of ternary formulationspH 1.2S10S11S12S13S15S16S17S18S20S21S22S23S25S26S27S28
Genes (12): RPS28, RPS26, RPS16, RPS15, RPS23, RPS21, RPS18, RPS17, RPS27, RPS25, RPS20, RPS13
